Gene lists read by software from the paper's tables and supplementary files (Rummagene). Names were converted to human gene symbols, whatever the organism studied; row order is not kept.

Genes (107): TNFSF12, IL27, FGF19, CD163, CCL7, IL9, CCL15, BMP2, IL15, CXCL6, CCL13, CCL8, IFNL1, CXCL14, FGF9, CCL17, MIF, CCL25, IL22, CCL2, ICAM1, IL17A, IFNL2, TSLP, CCL28, EGFR, NEFL, CXCL9, IL6, IL17C, MMP3, FGF6, IL3, HGF, CXCL16, IFNE, LIF, PGF, CD70, IL5, CXCL10, CCL24, BMP7, CCL23, CCL19, TREM2, FGF2, CCL14, PPBP, MMP10, BMP4, PF4, TNFSF10, BMP6, MMP12, CXCL11, IL17B, IL10, TNFSF13B, FLT1, CCL26, CXCL3, CCL22, BDNF, CCL27, CXCL1, IL17D, CCL11, IL4, CCL5, IL7, CCL21, CCL18, CX3CL1, TIMP1, CCL3, BMP3, IL11, GDF2, CD14, IL31, BSG, MMP7, CRP, EGF, VEGFD, CCL1, CCL20, CCL4, TNFRSF8, CD40LG, CXCL13, ICAM2, FGF4, CXCL5, IL17F, MMP9, IL18, IL2, KITLG, CCL16, FGF1, CXCL17, TNFRSF14, GDNF, MMP2, CNTF
Column: elife-91472-supp1.xlsx-Table_S1_Fold_change-Supplementary_File_1_Fold_change_of_average_cytokine_level_in_LPS-treated_macrophage_compared_to_control_PBS-treated_macrophage

Paper: PMC10945549
